Paper: PMC12745328
Source: Rummagene, which extracts columns of genes from supplementary tables. Genes are given as human symbols even where the study used another organism, and not in the table's order.

Column: 109_2025_2611_MOESM15_ESM.xlsx-FIG_S2-Unnamed_5; 109_2025_2611_MOESM15_ESM.xlsx-FIG_S2-Unnamed_9
Genes (5): EEF1A1, GLI1, GLI2, GLI3, GLIS2
